Paper: PMC12534581
Gene lists read by software from the paper's tables and supplementary files (Rummagene). Names were converted to human gene symbols, whatever the organism studied; row order is not kept.

Column: NMO-37-e70083-s001.docx-0-Functional_Heartburn
Genes (57): AKR1B1 AKR1C3 ALDH7A1 APP ARL6IP5 ATP5MK ATP5PF BAK1 BAX C1QBP CASP1 CAV1 CCNB1 CD47 COXFA4 CPT1B CYCS DDIT4 FOS FUS GJA1 GLO1 GSTA4 HMGB1 HSP90AA1 HSPA8 IDH1 KRT5 MRPS16 MT-CO3 NDUFA1 NDUFAB1 NDUFAF2 NME1 NPM1 OMA1 PARK7 PCNA PPIA PPIG PRNP PSMA6 RNASET2 RPS27A SCD SELENOP SLC3A2 SLPI TIMP1 TNFSF10 TOP2A TPM1 UQCRB UQCRQ VIM YBX1 YWHAQ
